Gene lists read by software from the paper's tables and supplementary files (Rummagene). Names were converted to human gene symbols, whatever the organism studied; row order is not kept.

Genes (33): VWA3B, DNAJB13, TTC29, CFAP43, DRC1, DNAH9, DRC2, HYDIN, ARMC2, CFAP70, CCDC40, ODAD4, ODAD1, ZMYND10, NPHP1, MAK, CFAP300, DNAI2, ODAD2, DNAAF11, RSPH9, RSPH4A, FOXJ1, DNAAF3, ODAD3, CFAP65, RSPH1, DNAAF1, CFAP251, TSGA10, DNAAF6, CFAP53, DNAI1
Column: 41598_2020_66453_MOESM3_ESM.xlsx-OMIM-Approved_Symbol; 41598_2020_66453_MOESM3_ESM.xlsx-OMIM-Ensembl_Gene_ID
Caption: Supplementary Information3

Genes (2229): ZNF766, NUBP1, MORN2, DCDC1, CETN2, DCAF13, POTEC, ROPN1B, KPNA5, TSEN2, PSMC5, TTLL1, PRKD3, SMARCE1, RANBP1, RPS7, HNRNPD, NSF, CILP, LRRIQ3, SEM1, STK38L, MYO5B, TAS1R1, TIAL1, LCA5, CALM3, CDC45, SCNN1A, CFAP298, CLIC1, KIF15, YY1, ALOX5, CDC20, KBTBD4, YIPF6, MAPK13, MBD1, CFAP107, DPCD, ZFHX2, PACRGL, DNAAF5, HLA-F, TFAP2A, LSM5, GSK3A, LRRTM3, KIF27, LY6D, GNAQ, RPSA, COPA, DPY19L2, KIF13A, HACD1, LY86, SPC24, DDX1, NAP1L5, LST1, DALRD3, LLPH, IPO7, VCL, CFL1, PACRG, EIF3L, TRA2B, DNAH6, DZANK1, PADI3, BRSK2, NUDCD2, HUWE1, IFT70B, ZNF529, MINDY4, RTRAF, IFT172, ANAPC11, EIF3F, TTLL10, COPRS, MECP2, FAM185A, RAB3GAP1, PPP4R2, F2RL1, AFG3L2, TOMM5, ANKHD1, RFXAP, JHY, U2SURP, AIMP2, PRKDC, PRKD2, TUFM, KIF5C, DNAJC10, TNPO1, CFAP300, MBOAT1, TPPP2, KRT5, WDR6, BBS9, B9D1, CENPH, CATSPER3, PGLS, PEAR1, CCDC61, GRK5, DDX5, U2AF1L4, DNAH9, IL1R1, LOXL4, CCDC13, RPS8, AKAP4, MBIP, CHMP3, CDS1, ABI3BP, NUMA1, HERPUD2, PDCL, PRKACG, SDR39U1, GIMAP5, ATP2A2, SCYL1, RIBC2, OTUD5, CEP128, ATP5F1A, PDZD7, ATMIN, HNRNPC, ANP32B, CNRIP1, C6orf118, GZMK, ATP9A, PRICKLE2, MMP14, FARSB, IQCN, CDK20, CHGB, THRA, RAPGEF2, PPP1R2, AP2B1, ARIH1, CNTLN, CCT6A, DAB2IP, DNAI3, CFAP100, PHLPP2, CFAP65, TDP1, DNAI4, ALDH18A1, TNKS2, SPAG17, CFAP210, MPLKIP, TSPYL5, ELMOD2, PRSS27, CFAP74, RUVBL1, TUBG1, PMS1, CATSPER2, SF3B3, CLCA2, GBP1, KATNA1, KLHL9, CCNA1, MTREX, SCAMP5, SPMIP6, KRT77, PPP4C, CNOT10, PPCS, CDK1, TRIM32, PFN2, AKIP1, PDCD6IP, DBR1, ARHGAP35, BTN3A2, SP140L, TRIM22, IPO11, CCDC57, IFT81, MORN1, POLD1, KNCN, SACK1A, SELENOM, CABS1, NDUFS1, AP2A1, TSC22D1, ZNF280D, TTC8, EVI2B, PLK4, TTC23L, CCDC146, GSPT1, CFAP221, XRCC1, ATG9B, NKIRAS1, RPL22L1, APEX1, IFT43, BRCA2, RPS21, CYP46A1, DNM2, RBM39, CENPK, PSMD13, CFAP96, NUP98, PTPRN2, RSPH3, GNAT2, ARMC2, NACA, KIF5A, VPS26A, EP300, RPS15, SMAD9, TUBB2B, POC5, C11orf16, SYNCRIP, ANAPC10, DOCK2, AKAP11, CCDC66, TXNDC16, PSKH1, TMEM80, COL17A1, CDC6, LYZ, SEC23IP, CPLANE1, MCPH1, NEK5, TTC21A, EXOC7, BAALC, SNAP25, FKBP3, PRKAR1A, GET1, HPS3, YWHAB, CYLD, KIF24, TEKT3, TULP3, HSPB2, ST8SIA4, CCT4, POSTN, FILIP1, ELL3, H2AP, DYNC1H1, SAXO1, NUDC, COL1A1, TUBB4A, EIF3I, FUS, ADGRF5, SUN2, PRKD1, LRCH4, PRXL2B, ABHD13, CCT8, PLPPR5, ROCK1, ENG, CRB3, MOK, KLF5, NLRP4, CROCC, HIPK1, PSMD11, SEPTIN2, FBXL2, ESRP2, ID3, NBN, DNAAF11, CFAP99, KCNK10, BUB3, RPL27, EVC, GFY, IRAK1BP1, BBS12, EFCAB7, RABL2A, KCTD12, RNF26, GPR87, TCTN2, CFAP97, ZNRD2, CEP41, FAM3D, ZNF366, ZNF20, PKP3, LRRC43, MAPK1, HNRNPA2B1, KIF7, EXOC3, HOATZ, RSPH10B, SPEF1, RIBC1, PIK3CG, CFAP43, ITGB2, GUCY2D, DSC3, DLGAP5, HAX1, OAZ3, KIF20B, TSPYL4, ATP6V1C2, PSMD1, RAB32, GSK3B, DPYD, CTNND1, TEKT4, WDR54, CRISP2, ROM1, CEP295, PTAFR, L3MBTL1, PKIG, ARPC1B, ANKRD42, SEPTIN12, FAM161A, TAPT1, ABCE1, NCAPD2, FSD1, MOS, RILPL2, FBLN2, C20orf96, DNAI2, SDR42E2, RSPH14, PIGR, AAAS, GDI2, URB2, IPPK, TUBB3, CFAP69, CBY1, MROH9, PCSK1N, GOLGB1, IGFLR1, ODF1, DOCK7, XPO1, SEC61A2, HTT, CFAP157, PDIA4, DNAI7, URGCP, OXCT2, GLI2, ALG13, PKD1, PRSS8, KLHL27, HASPIN, DYDC2, CYP2U1, BORA, FNDC11, AGR3, RPP38, MEAF6, MAPK8IP1, PROM2, GLIPR2, HMGB4, UBE2C, TEK, PDE4DIP, SAG, ATP6V0A4, RBM12B, CMTM3, KIF9, AP3M2, TRPC4AP, PPOX, PKD2, ACTA2, RNF38, VCF2, XIAP, LRRC40, CDAN1, S100A2, TSPYL6, QARS1, RPL17, FAM81A, HAUS1, STX2, TMEM138, GJB2, ERG, ZNF274, DYNC2I2, ZC3H11A, DENND2B, WDR93, DNAJA1, CSTPP1, SLC35A5, RIN2, METTL2B, EIF4A3, RPL31, DNAH8, HMMR, RPL35, KATNIP, CTSS, STXBP1, DYNLRB2, SERPINB7, CNTRL, PATZ1, CC2D1B, UNC119B, PTPDC1, TGM3, PTPRT, LOX, MND1, CDHR4, IFTAP, EMILIN1, PRXL2C, SMG6, C5AR1, KTN1, KRT6A, PLA2G3, SPATA6, ULK3, POTEJ, CCDC60, MAP3K19, SYK, PHF3, GART, ASIC1, ODAD1, LIMK2, RPL9, GPS1, NEURL4, MX2, BNC1, FOCAD, ODF2L, STRC, NBEA, PIK3R4, EVI5, YIF1A, CSNK2B, SNAP91, MAGOHB, DRC3, PIN4, PSMC2, CD302, CCT6B, DNAJC8, NAE1, SELENOT, SDCCAG8, SAXO6, S100A11, DNAAF4, KIF3B, VWA3B, GNB5, CDK11A, PACS2, SND1, FBXW10, SPINK7, SUGP2, FKTN, KPNB1, HDAC6, STOM, HNRNPA3, CCT2, ANAPC4, HCFC2, HEMK1, TUBA1C, KIFC1, NAPEPLD, MCM8, ADH7, CIMAP1A, CCDC180, TRNT1, PALM, ADCY6, SAXO4, MAK, PLEK, LRRC51, CDCA4, CCDC24, DENND6B, MAN1A1, TNFAIP3, CACNG8, DZIP1, PAICS, PSEN1, C22orf15, DNAJA2, TOPORS, TROAP, CLTC, SUPT7L, ATG16L1, RPL5, PIK3CA, PPIL6, SNRPD3, UQCR11, CCDC181, SCLT1, CFAP299, HDAC1, CIMIP1, NPM1, ZNF701, PPP5C, DEPDC1, IFT56, PANX2, NEK1, PSMD7, DDB1, SPA17, CFAP70, FAM227A, HSPH1, ZNF365, CEP126, PPP1R12A, CEP63, PSPC1, ENTR1, RAP1A, SLC36A4, DIAPH3, CFAP206, RPS14, ACLY, LRRIQ1, FAM120C, UGGT1, IFT122, SERPINB3, TUBGCP3, PI4K2B, RPL23A, NDC80, MCM4, SLC25A3, NEK3, NAXE, SKA1, AUNIP, DCAF6, CEP43, AP1M1, PLEKHM1, ABCB10, MARK2, COX19, LATS1, TMC5, PNN, CEP57L1, DNAI1, CENPU, TP53, MARCHF10, TEKT1, LGALS7, CD74, TXLNA, GOSR2, PLSCR4, TMEM254, WDR1, TRMT1L, TRIP11, TLR2, PGAM1, BTG3, PRSS23, MYCL, BRD8, TTLL6, EHD2, GIMAP7, WDR83, PLEKHB1, KXD1, TMEM218, AGR2, XPO7, CERS1, BLTP3A, EFEMP2, MAP3K2, RPL30, FBL, COA4, PFKM, PNMA5, CNGB3, APP, COL8A1, SCG3, ATP2B4, HAUS6, TMEM232, SPEF2, PHB2, RBBP9, LRGUK, CFAP36, MDH1B, LRRC49, NMD3, EWSR1, MELK, SLC25A31, CEP170, KLC3, HYOU1, SCN1A, HEATR5A, CILK1, MEIG1, KIF5B, RPS18, DNAH7, TBCCD1, TAF9B, ARHGAP44, NAF1, G3BP1, WFDC6, SCP2D1, PSMB2, CCN2, CC2D2A, U2AF2, ANXA5, STMN1, CRIP1, KRT10, BBIP1, BIN3, TRAPPC3, MLF2, IFT54, NUP62, MS4A6A, CYB5D1, HOOK1, XPNPEP1, PTGES3, GORAB, CSPP1, TIGD4, OLA1, PLK1, ARHGAP40, TUBD1, SORBS3, RBM25, ZNF574, ANXA4, ANKRD31, KEAP1, PPP1CC, LZTFL1, PARP3, HSBP1, GPR132, PTPRM, ZC3H14, ZNF16, GALK2, LEKR1, LYZL4, EIF1AX, IFT70A, ANAPC7, EXPH5, TRIM33, AK8, SF3B1, RNPS1, AMBRA1, ARF4, HNRNPL, CUL1, CAMK2A, PPP1R11, MSH3, GBP2, BSCL2, NAGA, CNNM3, DCTN5, CTNNB1, PIH1D2, PLK3, MMRN2, PRKAR1B, LRIG3, KIF14, NPHP1, IFI35, MEIOB, CCDC30, CDC16, TTLL7, CEP135, ATP5F1B, CCP110, DIAPH2, TNRC6C, IFT74, PPA2, CTSC, TMEM209, FZD4, RPLP1, LZTS3, APH1A, ANAPC1, TMED7, ZCWPW1, HNRNPH1, DNAH12, ACTR2, TNFSF13B, MCM7, MYO1G, TOP2A, STK40, FCER1G, C1orf87, TPPP, PRP4K, DYNC1LI1, VIM, ARMC3, ZFYVE26, ROCK2, WDR5, SPAG6, PAIP1, ANP32E, TYROBP, EXTL2, PSENEN, NFIA, CEP152, YPEL5, SEC63, FOXJ1, ZMYND10, ZNF468, CCDC157, SYNE2, IGFBP7, BTRC, POLR2C, AURKC, CEP164, PDZK1IP1, CFAP91, RAB28, MARCHF6, CETN1, ZNF268, ORC1, FAM229B, SPOCK3, DPYSL2, WASF1, PIGS, TSFM, ARHGEF10, LAMA5, THAP7, CLASP1, PRKAR2A, NINL, LRBA, IGBP1, C6orf52, CELSR3, CRMP1, FZR1, ZNF780A, RAB11FIP1, TACC3, B4GAT1, IK, TYMS, EEF1A1, PBK, RGS22, RFC4, FAF1, PSMG1, HEATR1, GPNMB, GRB2, C5orf34, RPL13A, PCM1, ODAD3, CAPN8, TTI2, ZNF91, WDR35, NUDT21, MAP6, TRMT2A, TRAF5, PLPPR3, RERG, PIERCE1, IFT25, SUFU, DRC4, AKT1, MYCBPAP, HMGB1, CENPA, DVL1, PABPC1L, KDM4A, RPL18, OIP5, ANKAR, FBXW9, MAN1A2, CEP55, PTPRC, CHORDC1, TCP1, EPPIN, TEX12, ARL8B, XPNPEP3, AP4M1, DNAL4, UBE3D, TUBE1, PCDHB15, BBS1, MIIP, EIF4G1, SEPTIN4, HLA-DQA1, GNL1, ATP5MG, LCP1, RPL8, SLC25A12, SCARF2, RPS20, IZUMO4, LRRC34, ARL2BP, ZNF487, LY6H, ATAT1, ZNF527, MYL6, PIBF1, CDC27, SASS6, OCRL, SPATC1, HSP90AB1, ZFAND1, CNBP, PPP4R1, UQCRH, WDR5B, ACTR3, DAZAP1, IKZF5, PHC1, RGL1, PNISR, SERF2, TOGARAM1, FANK1, HSPA1L, PPP2CA, PSME2, CNTN2, DDX3X, ZNF121, ARL6, STX8, BLOC1S6, TMEM231, CEP89, ASCC3, FAM13B, CEP295NL, HLA-DRA, GAS1, HSF1, METTL16, CKAP2L, APPL1, SLC25A6, GSN, CDK5RAP3, DCTN4, MYO5A, EXO1, RPS24, NUCLEOLIN, ZW10, TRIM38, GTF3C1, RPL7A, CCDC40, LRRC71, SERBP1, DIS3L, SMAD4, VKORC1, KNDC1, SF3B6, GAPT, SRSF7, RPL38, MC1R, DNAJB13, DCTN3, ZNF584, DAW1, CWH43, UBQLN4, BICDL1, TSKS, ACTG2, MED21, AGBL4, FYB1, GTF3C2, RPS15A, TAF1B, SCD5, RACK1, CEP72, TUBB8B, RAB36, SPTAN1, CPA4, DAPK3, RSPH1, MAGI2, IFT46, ANKLE2, SQSTM1, CFAP53, RXYLT1, COMMD8, ARHGDIB, ZNF420, IFFO2, FLNB, ACTB, PAK2, DNAL1, MAP4, PARP8, RPS13, GRM7, CENPF, ELN, NRM, CORT, SELL, DDX6, CCDC138, CCDC74A, TMEM248, ZMYND12, SLAIN2, TTLL8, CLEC7A, CAPZA1, TSC1, SPIN2B, ACTR1B, SECISBP2, CEP76, MARS1, DHX9, CCDC74B, LIAT1, CEP120, CEP20, NFAT5, LUC7L, RPS19, RO60, GABRP, CLBA1, PAQR3, SPATA17, LGALS7B, ATXN10, CATSPER1, TMEM178A, OSGEPL1, TSPAN1, KNTC1, NEK8, ATIC, DNAAF2, MRPS14, POTEB, CCDC102A, KANSL1, CCNB2, PDE6B, INCENP, RPLP2, ZNHIT6, ENO1, CAMKV, SUB1, LDHC, PARVG, PA2G4, AKAP14, DCTN6, TCTN1, CTDP1, NPHP4, RPN2, PPP2CB, HERC2, DPT, METRNL, MTRFR, ZSCAN18, RIOK2, SLIRP, ENKD1, MED20, TRIP13, NDN, RAB27A, CEP78, PAPOLG, CYB5D2, ZCCHC12, RPS3, PYCR2, PTMA, TLR1, KRT17, NUP35, SLC35A2, KIF11, TP53BP1, CATSPERE, GALNT11, CDK3, HNRNPU, EFCAB6, TMEM47, PRPF8, CCDC63, ZRANB3, FEZ1, DPF2, SAXO2, TEAD2, TSPO, TBCEL, SGPP2, ZNF10, DNAAF8, RAB35, CFAP20DC, HLA-C, YWHAQ, RAD51AP1, PSMA7, CIMIP6, OGT, SRSF6, CTXN1, HOOK3, SLAIN1, FOXM1, DCTN2, PCLAF, DNAH3, GTF2IRD2B, FXYD5, VPS35, TIMM50, ZWINT, CORO1A, KPNA4, CASK, USH1G, SPAG8, EFCAB12, CRABP2, ZNF566, USP37, PABPC4, RFX4, CFAP54, NDUFA6, KIAA0586, LRRCC1, LONRF1, NUP62CL, RPL11, ODAD4, RABL2B, ADCY10, EEA1, EFHC1, LGALS3, LTN1, BBS7, MTG1, CYCS, COPB2, ATG5, RPS2, CAPRIN1, IFT20, TTLL9, MPP2, CCT7, PLA2G6, GLT8D1, ENKUR, CNTROB, H3-3B, TTC29, MAP1A, TLN1, CTF1, PAFAH1B1, LMNB1, CDC42BPG, SH2D3A, CEP162, C2CD3, TNKS, TCP11L1, SLMAP, KRT2, DPY19L3, BBOF1, PSME1, POTEF, PCBP1, RFNG, ACTG1, MROH2B, FOXN3, MYLIP, RASSF1, LSP1, ELF3, RPS6, IGFBP5, CASP6, SUMF2, IQCB1, DRC10, DRC2, IDUA, ADGRL1, TRIM13, CFAP410, CSNK2A1, DYNC2I1, CFAP418, C10orf90, TRIP10, EIF3E, FRMD8, CDCA5, PKMYT1, ANKRD26, SART3, KIF2A, P4HTM, DYDC1, MKS1, POLR3H, USP21, ATG7, UBE3A, CFAP52, MCM3, SEPTIN9, ETNK1, EIF5A, SPATA33, HLA-DPB1, CSAG1, TNRC6B, ZNF76, KLHL32, BRMS1, POP5, PRC1, NME7, BEX2, CHMP1A, CEP68, DCAF12, THG1L, CCDC88A, SLC9B1, CDCA3, INPP5E, TERB2, ANKMY2, ATP5MK, MKKS, KIAA2012, BAIAP2L1, CEP15, NONO, ADGB, LRRC23, CETN3, F11R, RAD21, SAMD15, SECISBP2L, ZNF214, CFAP276, PSMB9, BRAF, RABEP1, FGFBP1, STK3, DLG5, UFD1, ACTL7A, SRSF1, CNTNAP2, TPRKB, S100B, CDHR1, RPL29, RPS5, HLA-B, CTSK, GIMAP2, COG8, TUFT1, DRC5, DDX60L, KRT14, NUP93, PRAF2, RABGAP1, CTCF, RRBP1, EFCAB10, CEP192, DARS1, CAV1, ANTXR1, GPC3, CATSPER4, CATSPERG, FAM81B, ANKRD45, ANKUB1, USP13, AHI1, CENPE, NUBP2, ARL2, NOPCHAP1, MYCBP, RPL35A, TEX9, HNRNPF, TTC16, LRRC18, MACROH2A1, DNAJB6, LMF1, COPS2, CACYBP, HIF1A, MYH9, ZAP70, ROPN1L, SEC24B, DRC1, DPY30, LRRC73, AKAP9, XRCC6, DAPL1, SYNJ2BP, CSNK1A1, HLA-DRB5, RSRC2, IQCH, RTTN, CFAP57, ERCC6L, DNAAF3, UBA1, HNRNPA1, MOSMO, RAVER1, HSCB, TENT4B, PROS1, SNAP29, HAUS3, NAA11, WRAP53, DNHD1, TRIM56, IFT57, NFE2L2, CCDC191, RPS27A, PAN3, THRAP3, S100A4, CIBAR1, NCCRP1, RPL27A, CLCN6, PIK3C3, HAUS8, CDC20B, CEP350, MRPS30, MROH8, SOX2, LATS2, PARP10, MAP9, GTF2IRD2, FBF1, EIF4A1, CYSRT1, DRC9, CC2D1A, CLIC4, FHAD1, EXOC4, MAPK9, EMP3, PPID, PHACTR3, HNRNPM, CFAP95, INTU, ACTR1A, DYNC2LI1, NUDCD3, MAPK10, ZNF302, EXOC5, PHF19, C16orf46, IGFBP4, CDC42BPA, CATSPERD, HNRNPA1L2, RPGRIP1L, RNF41, PIGO, STK36, KPNA6, ZNF474, KATNAL1, ANXA7, RPL19, RPL22, ANAPC13, SPICE1, RFX3, EIF3M, MSH5, POTEM, CEP70, DHX15, DCPH1, MDM2, LRRC46, DTL, IPO5, TBC1D32, NOP58, VDAC3, ADSL, CCNB1, MRPL1, MYC, RPS28, MPDZ, KIF6, FLII, FAM110A, CCDC14, NUSAP1, ATG3, ZBED8, TDRKH, MAPRE1, NFATC4, NFATC2IP, GNA13, C10orf67, LCMT2, PSMA1, NUF2, MAD2L1, ERN2, UXT, SHKBP1, PM20D2, MARK1, CCDC3, PLCG1, BBS2, PRDM15, MED27, RPS16, TXNDC8, ELAVL1, DNAAF1, GUCA1A, SPINK5, IFT80, CEP44, SCARA5, PLS3, TSGA10, BTG4, ACTR10, LCOR, CFAP44, ING1, TMX2, CSNK1G1, GNA11, PPP1R42, SH2D5, FKBP4, FSCB, KIF2B, NEDD1, IMPACT, TTBK2, RPL6, VANGL1, RAP1B, ARL6IP6, SKIC8, IFT52, IQCK, CHCHD3, RPL12, BBS4, PGK2, ELF1, NME8, CAPS2, ARL13B, LRRC7, CDC25B, PABPC1, TRIM28, RBIS, PLPP1, IMMT, CCDC90B, DZIP1L, EPM2AIP1, ENAH, ARRB2, CEP131, RPL24, GLIS2, RPAP3, ICA1L, NAP1L1, EVC2, CFAP20, POLR1H, LIG3, CCDC172, TRIM5, SLC25A4, RBM7, EVI5L, PPP1R10, RPL7, VHL, SFI1, MAP7D2, UPF1, DZIP3, USF3, CUL7, ZNF3, MUC15, RSPH10B2, RPL15, RPL10, MGAM, CTSW, ANGEL2, ANAPC2, RBMX, NCBP1, TOPBP1, PTAR1, NTPCR, CCT5, SPAG16, CREBRF, RUVBL2, TMEM270, KPNA1, TMEM167A, CFAP46, NASP, AK9, MORN3, KRT9, PCDHB14, TMEM213, RPL14, FBLN5, BCL9L, DIDO1, BRSK1, CSNK2A2, PARVA, MATR3, IFT27, RPA1, SYCP3, WWTR1, DNAH14, POTEG, YWHAZ, MAPK14, CASP8, RPL10A, BDH2, ING3, TSLIG3B, MAP2, NEK2, CCDC89, CATIP, EPRS1, YPEL2, SGCE, RP2, GLI3, IRAK3, IDH3B, NCAN, CCHCR1, CFAP161, PCNA, MYG1, FIBIN, SPTBN1, TCTN3, MAP1B, ESPL1, VWA3A, KRT6B, HMGN3, CFAP184, CCSAP, WDR90, RND2, ATP6V1C1, EEF2, RAB11FIP3, TULP2, METTL2A, TAX1BP3, GPR62, PHB1, THADA, CEP97, ODF2, ANXA1, RPLP0, PTTG1, TCOF1, ZNF544, SOBP, MYH10, RALGAPA1, SGPP1, MZT1, SLC30A6, RNF19A, NCOA5, OS9, CNOT9, ARFGEF2, ADRM1, DLEC1, BUB1, PARPBP, VAPB, POTEE, HAUS4, ARHGAP29, PDCD10, SNRPB2, ABITRAM, BIRC5, ZNF875, DYNLRB1, TM9SF3, AK1, RACGAP1, POTED, COMMD10, TEKT2, DRD1, TUBGCP2, HAUS2, RPL18A, POTEI, RPGRIP1, WIPF1, CEP112, INVS, RPL34, CEP250, GALC, ADGRE5, WDR48, HSPA9, IRF8, CRISP1, SGSH, MAPKAPK5, NPHP3, C1orf116, DNAAF6, KIF3C, WFS1, GNAI2, COPS8, CDK2, SF3A1, DYNC1I2, COQ7, NAT14, UFC1, COL6A1, NCAPG, UTP25, CAPRIN2, EFHB, TSNAXIP1, DEFB1, MOGS, CYBRD1, CTHRC1, MIB1, TUBA3C, PPP4R4, TTC19, AJUBA, RABL6, SLC4A8, CNGA4, PML, ZBTB20, BMP4, CFAP77, TTC34, TMEM45B, DDHD2, HELLS, TRAPPC10, PNPT1, TTLL3, MAPK3, SPATA7, TTK, SSBP3, KCTD4, CAPSL, C7orf57, CDKL2, DLAT, C9orf152, STIL, SNRPD2, RPS4X, EPAS1, EML1, SHCBP1, DHX40, GINS4, SETD6, PSMB4, MTERF2, APOBEC4, RPL26, PPIL2, RAB23, IFI16, DRC7, LIN52, CTBP1, STIP1, ALYREF, PPP2R1A, PODXL, FUT2, KCNH3, SARAF, BBS5, CATSPERZ, SEC22C, RPS23, ZFP90, DNAH1, TMEM50B, GUCY2F, CFAP90, SFPQ, GNAT1, DENND4A, CNN1, DCTN1, HTR6, FRMD5, TYSND1, AGBL2, PRRT3, DRC11, SLC44A4, USP36, FBXL13, NDUFAF4, DENND3, GGT6, FBXL7, STARD9, ORC2, KIFAP3, APOL3, SAV1, GRXCR1, MAP4K3, NEXN, PACSIN1, CEP57, EIF4G2, THAP6, DNAH2, SMCHD1, EDC4, RPL23, CFAP47, BIRC6, TUBGCP4, SERPINB5, HNRNPK, NEK11, OPA1, GPR162, RPL32, PPAN, GARS1, IMPDH2, CHIC1, EFTUD2, TRIM2, CEP104, FUZ, CEP83, DUSP11, FBXW11, PCBP2, SYNPO2, GPC4, POLR3E, RFC5, CSMD1, ZNF451, CSNK1D, LCK, CFAP251, EEF1B2, LCA5L, CCT3, MITF, KIF3A, HECTD2, MAEA, AKNA, ULK2, PERP, PRKAA2, ATG2B, AURKA, ODAD2, H3-3A, UBQLNL, VPS39, RAN, KATNAL2, USP51, NUDT5, MAP7D3, KRT19, VPS37A, KIAA0319, LGALS9, DYNC2H1, MVB12B, MYEF2, H2AZ2, DHFR2, BCORL1, HYDIN, RPS9, IFT38, COL5A2, PPIA, SRSF3, ZNF226, HNRNPR, MED29, BBS10, CPAP, CTSO, OFD1, GPR161, MCM6, RPL36, ADCY3, SLC9C1, C11orf65, FLNA, OGG1, LRRC74B, NME5, CD300E, ALOX12B, FRMPD2, U2AF1, CSTF3, PIGK, NDUFA10, ATG14, TCEA2, RPL28, SCRIB, RPS25, TUB, POTEH, TCHP, PTPN6, AHSA1, CD58, NUP85, SBDS, DEUP1, TTC21B, MASTL, TSG101, YPEL4, ARL3, ZNF780B, MRPS31, E2F4, GALNTL5, TSSK1B, KLHL20, SKP1, GCN1, STX5, DYNLL2, ZNF706, IL1RN, ZBBX, CFAP141, TUBG2, TUBGCP6, MAGEA12, ZC2HC1C, FAM241B, WDR73, FAM76B, EPS15, NUP214, UQCC6, MORN4, DYNLT2B, EEF1D, PCDHB10, HSP90B1, PLAUR, TMEM216, ZBTB26, MRPL47, CCDC184, MTFR2, FAIM, SLC30A5, CALM2, DDX39A, IKBKB, NOL8, LMTK3, GARNL3, CKAP5, KIAA0753, AK5, TEX26, MIS12, RAB11A, DNALI1, RPS27, TBC1D15, RAB8A, ZNF112, IQUB, PDE6D, DPH2, EDRF1, C21orf140, GOLGA3, C11orf97, TEKT5, MRPL10, PTK2, PROCR, GFM1, ALMS1, TTLL5, LCP2, VAV3, ZNF626, AKAP3, DDX21, TTC12, IQCE, GRK4, GNB1, TRIOBP, PLPP3, MSN, VCP, HACD3, LUC7L2, ANXA2, PARP2, WDR38, FSIP1, CREBL2, EEF1G, TMSB15B, CRNKL1, COX7B, FAM184A, TPP2, MDH1, PARD6A, CUL2, KRT6C, RPL3, CTAGE6, ALPK1, TMEM67, SFR1, MTURN, SF3B2, TWSG1, CCDC15, SEZ6L2, RTCB, MEGF10, SUGT1, CNGA2, ARF3, SLC52A1, LMNTD1, PIAS2, ATR, DIXDC1, NEK4, HMGN5, RPS3A, SETX, IFT22, SPACA9, CSNK1E, MTMR2, OSCP1, DNAH10, SEPTIN7, DDX17, CEP95, GLB1L, ABHD12B, BUD31, YBX1, IER3IP1, SMC3, C1QBP, OXR1, CRYAB, CRBN, IFT88, NMU, CHUK, WSB1, HNRNPAB, TXNDC9, UBTD2, NDEL1, SLBP, SERPINB2, MID2, GDAP1, PPM1M, MYO1E, TECTA, RMND1, RPL13, CKS2, SRGN, RPL4, PAXIP1, CSE1L, STAT3, HEYL, BLTP1, TCF4, KRT1, PRKACB, TACC1, DCAF16, MAPK8, PIN1, CLDND1, DYNC1I1, RIC8B, PSMD2, CLIP1, SPI1, CADPS, HLA-DPA1, PPP1CB, DNAAF10, BICD1, SAP18, PFN1, SPATA4, ATP5MC3, FBXO15, RPS11, CHSY1, ANKMY1, NUP37, KLHDC9, RPL21, COP1, CKAP2, AK2, FARSA, PSMD3, DSTN, SRP72, SPATS1, FAM234B, SNRPF, IFT140, CCDC148, EML5, XRCC5, SUMO2, SEPHS1, ECPAS, PPP1R35, GRAMD1C, ENO2, RB1, PLCB2, LRR1, CIMIP2C, MNS1, RRS1, TMEM107, DCDC2B, HLA-DRB1, EFR3B, DCX, ZC3H8, RSPH9, DFFB, DYNLT1, NAGLU, MPHOSPH9, CEP290, SCEL, WDR19, CCDC77, ATP8A2, ZNF174, CABYR, CCDC33, GGT7, OPN5, MS4A5, DLD, HAUS5, KDM1A, ERICH3, PTPN23, HSP90AA1, PSMD12, POC1A, WRAP73, SRGAP3, TMEM190, TAPBPL, NFU1, DYNC1LI2, ACYP1, TCP11, OSGEP, TMEM11
Column: 41598_2020_66453_MOESM4_ESM.xlsx-Cluster_analysis_of_GTEx-Ensembl_ID
Caption: Supplementary Information4

Paper: PMC7331728 (part 1 of 3)
